Gene lists read by software from the paper's tables and supplementary files (Rummagene). Names were converted to human gene symbols, whatever the organism studied; row order is not kept.

Genes (584): MX1 SDC4 GPR158 PLA2G7 CEACAM1 ABCG2 DUSP5 RAB9A ABCA6 SLC30A4-AS1 STAT1 ISG20 KLHDC7B CD24 MSC CD83 IFI44 CTH GPC1 SIGLEC1 RGS6 OSGIN1 TNFRSF18 TXNRD1 PPP1R15A RIN3 RAB3C SLITRK5 IL21R CACNB4 LILRA5 MYO1B SERPINE2 NFKB2 CLEC4E RNF175 EPSTI1 IFITM1 SOWAHC TRAF1 CMPK2 TXN RGS16 TNIP3 TUBB4A UGCG EPOP EXT1 LIF HBEGF GFPT2 TNFRSF21 LPXN RSPO3 CTNNA1 TUFT1 PLA2G4C CSF1 ARHGAP20 CBR3 SAMD4A SLC16A9 HAS3 CNN3 LAMP3 ZC3H12C IL17RB NECTIN3 ALPK2 IFI16 AQP9 NINJ1 ETV3L PLAUR TRIB1 CAPN8 SAMD3 RGCC CLCF1 TMEM273 NFIL3 FABP5 IGFBP5 IFITM3 TUBB2A PLAGL1 CFAP73 BACH2 SOCS1 PLEK DCSTAMP RNF213 HS3ST5 RHOH GPR183 FCGBP GAL CHST15 ICAM1 F5 CXCL8 IL1R1 GLI1 PAPSS2 CCL7 SSTR2 LRFN5 CCL2 CYP1B1 JPH1 KIAA1549L SLC1A2 NRCAM WHRN PARM1 ANKRD33B ISG15 CXCL10 CCL4 PLCL1 ALPP F13A1 IGF1 TRABD2A CASP7 EGR3 CHST7 CD58 ARHGAP5 COL4A2 IFIT5 BTG2 RGPD1 CLMP IGFBP3 HES1 RASGRF1 PARP14 EBI3 KLHL41 MARCKS A2M TMT1A CHAC1 ARHGAP31 CRLF2 RCAN1 CRTAM IL18R1 ITGB8 GUCY1A1 SHROOM3 THBS1 CCL8 NEU4 SNAI3 TNFRSF9 PIM3 CDKN1A IL15RA LY6E INHBE OASL RGS2 NQO2 IL1A CYTIP DUSP8 TBC1D4 PPP1R16B DPP4 NFKBIA CD1C TUBA3C PHLDA1 METRNL NFE2L3 FOXO1 DDIT4 OSM ETS2 POPDC3 DHX58 KCNG3 SAT1 ACTA1 PRR5L NTN1 CD55 GEM TNFAIP6 ISM1 IFIT3 F2RL3 ICAM2 CD274 HOMER1 ARL4C DUSP16 PTGS2 TMEM140 MYOF ATP1B1 CARMIL3 NT5E MAN1A1 BDKRB2 GALNT18 HELZ2 FBXO39 NPTX2 MOB3B INHBA CD226 IL23A CHST3 IER2 SPSB1 PLEKHG1 NCOA7 BATF2 RELB TLCD3A ULBP2 ADORA2A AREG SLC7A2 GGT5 MS4A4E LTBP1 DUSP4 PSD3 STON2 PDCD1LG2 MROH7 OAS3 GAS7 SLC43A2 ATF3 TENM3 RSAD2 MREG IRF4 ETV3 RAB17 TNC STAT4 FLRT2 FHL1 TRIM67 SP110 PDE4B TNFSF4 OAS1 SEMA3A OLR1 CD276 TEX15 SVEP1 RAB20 CCL4L2 BMP6 PTCHD4 CCL3L3 HS3ST3A1 SLC2A3 RARG BIRC3 PCDH17 NRP2 FOXA1 ARRDC3 TGFA IRAK2 BHLHE40 GPR132 TWIST1 IFI27 S1PR1 AMZ1 PRDM1 NEMP1 TREM1 SAMD9L ABTB2 PDE4A ID3 BICC1 GJA5 LBH IFI35 TLNRD1 CX3CL1 CX3CR1 FGF2 SHFL YPEL3 USP18 XAF1 CCR7 CAVIN3 BCL2A1 AK8 DHRS3 FJX1 NRG1 EIF2AK2 CEMIP PSD MALT1 HEPHL1 GADD45B COL28A1 LILRB3 NWD2 DIXDC1 MAMLD1 GASK1B REL RND3 PMAIP1 H3C3 TRIM69 APCDD1 SNAI1 NAMPT SGK1 LGALS3BP MAP3K8 PRRX1 TNFAIP3 IL1RN IL7R CCL1 LGALS9B FAM20C NEXN CHDH RAMP1 FAM20A PIK3R5 CXCL16 EGR2 NR4A3 TYMP CSRP2 TRAF5 CADM1 CSRNP1 CD86 IER3 N4BP3 FBXO43 TMEM200A PDZRN4 EOMES PLSCR1 STARD4 PHLDA2 EHD1 C1orf21 SOCS2 SLC26A11 PLK2 CIART FLT1 MPZL1 IER5 ALPG GUCY1B1 IFIH1 NIPAL1 GMPR ITGB3 HIVEP1 STC2 ARHGAP21 P2RY14 LPAR4 PLIN4 HERC6 CCL20 SQSTM1 INSIG1 COL12A1 BMERB1 SLC9A7 PTGIR G0S2 JAM2 ARG2 RGMB GPA33 LIMS1 SNAP25 LGALS9C STAP1 SLC7A11 C1QTNF1 SPTLC3 HERC5 SLC9A9 IL10RA CST7 COL8A1 RASSF8 SERPINB9 OAS2 ACKR3 TNFRSF1B PLAU OTUD1 ZNF467 IRF7 DUSP2 TGM2 TMEM255A CREB5 TMCC3 SERPINB2 BAMBI TNFSF13B XCL2 ALDH1A2 AHR CCDC60 LRRN1 AXL JUNB XCL1 RNF19B NBL1 RGS1 PRODH CNKSR3 UBE2L6 NPTX1 EFNB2 HHLA2 RAPH1 CLEC7A SPHK1 PPM1K GDF15 CD300E CABLES1 EPHA7 TBX15 MAFB ARHGAP22 NAB2 LRG1 PRSS23 RASAL1 MB21D2 PARP10 TXK CHST2 SLC18A1 ARHGAP6 IKZF3 GATA6 C3AR1 LAMA2 SKIL SAMD9 PCDH11X BTG3 SLC16A10 ETV7 SOCS3 SLC41A2 CA12 TRAF4 NR4A1 CAMK2N1 STX11 TTYH2 PRL CCL24 DDX60 BMAL2 SH2D2A MAFF ADAMTS6 CCL13 CD300LB VEGFA DNASE1L3 IFI44L BCL3 BMP2 TRIM22 CXCL2 HIVEP2 PLAT FFAR2 SERPING1 GBP5 GPR157 EGR4 CHRNA6 LPAR3 SMOX FAM110B MMP9 SEMA6B MARCKSL1 NPR3 ULBP1 KYNU NTRK1 GBP1 PARP12 CIMAP1B EPHA1 KLF2 TMEM71 ABHD6 TRIM34 FOXF1 PAX5 ADRA1B SOD2 CFH SPATC1 SDS SLC40A1 BHLHE41 ADAMTS14 IFIT2 CCN2 EFNA5 DUSP1 COL5A3 LMCD1 CCRL2 CCL3 IL4I1 COLEC12 F3 SLAMF7 MX2 IFI6 PTPN14 CCL22 RIGI ENPP2 WNT1 ITGA2 GNAL DDIT4L SLCO5A1 PPIF KITLG ADCY8 SLA CD80 SUCNR1 ZCCHC2 CKB IL1B CXCR3 GBP4 PARP9 CSF2RA DAPK2 IFIT1 APOBEC3A GABARAPL1 KHDC1L GNG12 ZNF697 EGR1 AVPI1 IDO1 SLC6A11 GPR161 SLC47A1 SRC IL2RA UST FAS NFKB1
Column: ppat.1008528.s007.xlsx-TgGT1vsMock-Gene_ID
Caption: 0.01 and identified host transcripts that were of higher or lower abundance after infection (**S1 Table**)  DESeq2 output for comparisons between THP-1 cells infected with different parasite strains and species and mock-treated THP-cells.(XLSX)  Click here for additional data file

Genes (515): SP110 GNAO1 ATP10A PBX1 RFTN1 N4BP3 TRAF5 SAMD9 TRIM22 CD80 CHRM3 SLC1A2 SLC43A2 SCN1B NFIB COL5A3 ACKR3 CREB5 JAG1 CD83 COL12A1 TAP1 AHR STEAP4 FGF2 CD40 TSKU TBC1D4 EPOP RASAL1 CTRL INHBE ALPG CCRL2 ULBP1 MMP1 IFI44 CCL3 PTGIR EGR2 NRCAM ARRDC4 ARID3C OAS1 TMCC3 SNPH VWA3B CD1C PARP10 SDC4 CHST2 GBP5 GFPT2 PARM1 IKZF3 FOXO1 ANKRD33B LAP3 BLZF1 AFDN U2AF1L4 SLC30A4-AS1 SLC2A3 RELB IFIT5 OLR1 NT5E EXT1 FAM86B1 DDX19B BTC PARP12 ECE2 PGR SLIT2 AXL ARHGAP22 SLC35F6 EBI3 C3AR1 IFIT1 PLEKHG1 PLPPR4 RND3 ZNF608 PMAIP1 NPHS1 APCDD1 BDKRB2 UBE2L6 CYP2D7 NABP1 MAFB NINJ1 PPFIA2 RIGI CYP19A1 SPTLC3 CFAP73 RSPO2 WHRN BCL2A1 HOMER1 SLC25A27 ZNF697 SH3TC2 RNF213 HERC5 MX2 CMPK2 FAM110B NTRK2 TC2N MGLL CRLF2 GDA PTGS2 GUCY1A1 CHRNA6 MYOF IL4I1 CCL26 FAM20A GADD45G PGAM4 GBP2 ANKRD39 A2M NWD2 RGS16 TNFAIP3 GPR183 CDKN1A GABBR1 SGK1 CD274 OASL IL27RA CHST7 CD300LB HS6ST2 CCL8 RAMP1 TIPE3 XCL1 NKAIN1 SIGLEC1 IL1RN ETV7 GALR2 BHLHE40 IFI35 CABYR CSF1 CLEC4A GALNT18 XAF1 PTK7 HS3ST5 USP18 GMPR SLC25A25 CDH22 CAMP ZNF563 OLFML2A KIAA1549L SLAMF8 SPINT2 EGR4 SAMD10 SPOCD1 STAT1 SPNS1 NOTCH3 ABCA6 CD86 SOCS1 GGTA1 MYO1B DUSP2 GOLGA8R ALPK2 LY75-CD302 PLIN4 LAMP3 CCL20 IFIH1 TRAF1 NR4A3 CSRNP1 CSRP2 CXCL8 TGM2 TNFRSF9 LRFN5 EPSTI1 IL1A TGFA PIM3 SLC44A3 LOX SLC5A3 EIF2AK2 EGR1 KNDC1 MYO3B SERPINB4 SLC9A7 VMAC RASGRF1 ICAM1 GNAL TNIP3 MREG PLAT IL18R1 COLEC12 ETV2 LAIR2 SERPINE2 IFI6 TRAPPC5 IFI16 VCAM1 TRIM67 SAMD3 TFPI CEACAM6 TAGAP IFIT3 ITGB8 SAT1 ABCG2 ISLR BIK TYMP IRAK2 DAPK2 IER3 APOBEC3F CYTIP F3 SERF1A ALPP NRP2 TMEM273 UBE2F SIGLEC15 GPBAR1 TNFAIP6 SLC35G2 SCUBE3 EMP1 SERPINB9 SPTA1 PDE1C IL7R CCR7 DUSP4 CCL4 CCL17 GALT PCDHB8 CBR3 XCL2 ZC3H12C JAM2 FERMT2 GLDN IRF4 EGF ARHGAP20 LY96 OAS3 PRR18 RAB9A THBS1 SLC16A6 RAET1L NPIPB9 ETV3L ID3 SLC18A1 A1BG NFE2L3 GGT5 SPATC1 SOCS3 OVCH1 COL4A2 BCL2L15 HELZ2 KRT7 GBP1 PARP14 ISG15 QRFPR BIRC3 RAB27B STX11 COL22A1 ZHX1-C8orf76 SNAP25 TTYH2 SSC4D PLEKHO1 MAP3K14 IL15RA OTOF DDIT4L MMP12 DUSP5 ZNF709 SHROOM3 LILRA6 PTCHD4 INO80B SLC9A9 NEXN BTG2 OAS2 CFAP91 SNAI3 RASGEF1B PTX3 MAML2 NTN1 GUCA1B TLR5 BACH2 ZNF571 FLT1 CDHR1 SIK1 SAMD9L CALD1 NFKB2 GSDMA CCL4L2 IL1R1 PHLDA1 PPM1K CH25H TNFRSF19 NAMPT TSLP NCOA7 TRIM34 GIMAP1 IL10RA PLIN5 SLC26A11 COL8A1 PDZRN4 PHLDA2 MAMLD1 NR4A1 MX1 CCL13 BTN3A1 TTC9 SLCO2B1 RSPO3 OSBPL6 ISG20 UST RNF152 RGS6 SUCNR1 LRRN1 CCL24 SEMA7A IFITM1 PRR16 MAN1A1 YPEL3 STRADA TMEM200A SHANK3 OSM SPRED1 IFITM3 MSC SRPX2 DHRS3 MDGA1 FJX1 HDC FAS CLEC10A LSP1 TNFRSF18 EEF1AKMT3 MMP9 TMEM191C DUSP8 ULBP2 IL1B PLSCR1 DHX58 STARD5 QRFP MET ZFP36L1 ALDH4A1 CFH NFKBIA IZUMO4 STARD4 CCL3L3 IGFBP3 IRF7 CIMAP1B IL15 NCOR2 RGS1 IL11 FOXF1 AQP9 YIPF7 NIPAL1 STAP1 HERC6 ZCCHC2 IGSF1 PDGFRL HSPE1-MOB4 RTN4RL1 SLC41A2 HESX1 SLC16A9 MAF EPHA7 BCL3 LAD1 BMAL2 CCDC68 CLEC7A CCL2 TNFRSF21 LY6E IGFBP5 NPAS1 ATF3 MTSS1 VWCE DUSP1 VN1R1 TRIM5 IFIT2 TEX14 EPHB2 ENPP2 TUFT1 GBP4 AREG PARP9 CXCL11 GDF15 TUBB2A MOB3C RAPH1 SEMA5B JPH1 IFI44L PTGFR BATF2 TMEM67 DDX60 STON2 ATP1B1 LAMB1 FST AIM2 SHFL GUCY1B1 IL17RB LPXN CCL22 RSAD2 CD226 FOXA1 TDO2 HS3ST3A1 MALT1 TNFSF13B KLHL41 CXCL10 TRIB1 FN1 ALDH1A2 FRK CDC42BPA ART3 STARD10 HAS3 MB21D2 SCNN1A ARHGAP31 POPDC3 HOXA3 AK8 LHX4 GLI1 S100P CAVIN3 S1PR1 KHDC1L HMOX1 SSTR2 EGR3 NRG1 TIAM1 PLCL1
Column: ppat.1008528.s007.xlsx-TgME49vsMock-Gene_ID

Genes (943): RNASE1 COL9A3 TRPC5OS ISG15 APOL3 SERPINE2 DENND5A CLMP SEC24A CXCL8 PTGFR STPG1 ACVR2A PLK2 NABP1 NFKBIB DDX60 NFKBIA LAMP3 APOBEC3G MREG IL32 TBX20 CD300LB GPR88 UBE2L6 NR4A3 ABCG2 IL1R2 CMPK2 SP110 TAGAP GALM LONRF2 SEMG2 CLEC4A ATP8B3 JUNB SLC2A3 GBP5 IFIH1 SLC43A2 RPA4 FHOD3 IL4I1 SLC25A25 BTBD8 IL7R DIPK1A EPSTI1 NEXN FOXF2 PRKAG2 TPRG1 PTGIR OSM TBX1 QPCT NAALADL2 KIAA1614 CHST15 VIPR1 CCNJ PRTG IL21R ZNFX1 NIPAL3 CD1A SLC16A2 CD276 TNFRSF10A BSPRY TLCD4 EGR1 B3GNT7 B3GALT4 LGALS9B SIGIRR SOCS1 CST7 RAB30 CDA DLL1 CD55 SEMA3C NRCAM STX11 EGR3 NUDT7 CD300E GBP3 FST ULBP1 JAG1 OLFML2B WNT5B IRF1 EBI3 PCSK4 MMP9 GRK3 MSC DHRS3 CD1C NQO2 PHLDA1 PARP9 NUPR1 TMEM107 GBP4 EPB41L3 DUSP1 EHF MYCBPAP ATP2B1 SLC47A1 CYP19A1 PLEK BIK RHOH OPTN TMCC3 CCL26 TDO2 MAMLD1 TRIM5 DUSP5 GPR183 ZNF284 PCDH7 SLC45A3 CCL4 TNFSF15 IFIT2 NFE2L3 LPAR4 CCDC121 PXMP4 GNAL ARHGAP31 FOXF1 ABL2 CKB RASGRP3 S100A9 AVPI1 MOV10 PLSCR1 RIPOR2 AMOTL2 GNG12 TRIM69 CHST3 MIEF2 FJX1 ARL4A CTTNBP2 CTSH FXYD6 ERAP2 RGS16 BRSK1 CNTNAP1 SESN3 SOCS3 ABCA7 RGPD1 PLA2G4C BLZF1 RSAD2 SPSB1 EBF1 HES1 AQP9 IFNB1 FABP5 NFAT5 NCF1 DHRS9 AMZ1 ZC3H12A ITSN1 STAT1 PXDC1 HYDIN CDC25C MLLT6 KIF3C DCSTAMP CD226 TCN2 PLEKHA4 ENHO PARP10 IL15RA HOMER1 ATF5 MOB3B IER5 FAS BCAT1 IL1R1 ACE SERPINB10 AREG NTNG2 CCL7 IRF2 RNF144B PHLDA2 LAMB1 GPA33 CHN2 NPTX2 NAMPT FCGR2B UPP1 ADAMTS14 ETV3 RGS2 IL15 KIRREL1 H3C3 MGLL OASL PRR16 NKX3-1 PDE7B PELI1 C3AR1 TBX15 USP18 HLA-DRA SHROOM3 MET HELZ2 SH2D2A KCNH4 TAF4B IFI44 RAB20 MAP3K8 CHRNA6 EPHA1 RBM43 NFKB2 IFITM1 SLC18A1 GBP1 IER3 REC8 DCUN1D3 PNMA2 ISM1 ERRFI1 TLCD3A IFNGR2 TUFT1 PIM3 TBC1D4 APOL6 TNFSF13B MAML2 LAMA2 SLC9A9 PAX5 CDKN1A RUBCN PINK1 ARHGAP5 MYORG DDX60L IL23A NAB2 SHFL DUSP8 ZFP36L1 BMAL2 WARS1 CBX7 PLPPR4 FLT1 TUBA8 CEMIP GAS2L3 DNAJB4 BATF2 STAC TNFRSF10D RTP4 POU4F2 SYTL1 PARM1 B3GNT5 XAF1 SLC38A5 SLC7A2 KLHL29 XRN1 OLR1 APOL1 ANKRD33B CD24 NEIL1 TUBA3D CTSL NR4A1 MEGF9 MCOLN2 PDGFA XCL2 SCIMP SPNS2 CD274 CD80 FMO5 OAS2 S1PR1 KIR2DL4 LILRB5 TSPOAP1 CREM CCL13 SQSTM1 LILRA5 DOCK4 NRG1 LIMS1 PTGS2 PLB1 PARP12 STAMBPL1 SPHK1 CABLES1 TNFRSF21 SCO2 ATF3 IL10 PALM VSTM4 KLHL24 CXCR2 TBC1D10A APOL2 HAS3 RGS1 TMEM255A CXCL3 P2RY14 IRF7 RAPH1 H3C10 TMEM200A LILRA6 PLAU RNF19B CLEC10A ZNF697 RASGEF1B TYMP FOSB GPR82 NCOA7 F5 RIGI CSPG4 IFITM3 DDI2 PPP1R15A PLAUR ULBP2 CCL1 PPOX AHR SERTM2 PMAIP1 CX3CR1 SPNS3 CA11 A2M TRIM34 NCALD LOX COLEC12 KIAA1549L SLC25A42 CCND2 TMEM171 EGLN3 TCAF2 FOXA1 LGMN RGMB CCL17 NINJ1 SLC6A11 N4BP1 PDZRN4 TMOD1 BTC HBEGF NFKBIZ DLG2 CSGALNACT1 SDC4 SSTR2 RDH10 ANKRD35 GEM JUP IFI44L LIMS3 ID3 CBR3 IGSF1 MX2 FIBCD1 TNFSF18 CHST7 TGFA IGFBP3 ALDH1A2 PLAT SPP1 BST2 IL27RA PCDH17 AFDN SECTM1 HK2 NLRP1 SLC7A11 FAM110B TNFAIP3 NFKBID NTRK1 MT2A DUSP2 BCL2A1 STARD4 FFAR3 HSPA6 SGK1 CXCL9 LY6E DBP UST KCNQ5 CALCRL ITGB8 SERPINB8 IGFBP4 CCL22 CSF1 CYTIP MMP12 GIPR ARHGAP20 HS3ST3A1 ABCC1 RGPD5 TMEM106A FBXO39 LACC1 SDC2 RIN2 ACSF2 ATP10A PRDM1 EPOP DTX3L S100A12 ARHGAP22 SLC15A3 FGD2 UBA7 RGL1 RELB IL18R1 PPP1R16B TNIP3 STEAP4 CSRP2 ARAP2 CCNA1 RASAL1 PNPT1 MDGA1 MB21D2 LMCD1 LPAR5 CIITA SIAH2 LAP3 CXCL10 FFAR2 NIPAL1 WHRN SERPINB9 HEPHL1 DUSP16 TTC21A SLC12A8 PTCHD4 KMO IFIT5 LYSMD2 VEGFA AIM2 ZNF439 TMT1A RASSF8 STON2 TMEM140 GCNT4 CRIM1 GPR158 VAT1L IFIT3 HLX LRP12 IL17RB ESRRB TLNRD1 DEPTOR SLAMF8 CFLAR KDM7A SEMA6B TEX15 G0S2 GGT5 PTGES3L-AARSD1 PTX3 AGRN CADM1 CACNA2D1 ARG2 LILRB3 KIAA1671 MAFB RNASE6 YPEL3 IFI27 FCGR2C HOPX FZD2 CYLD BTG2 CEACAM4 HS3ST5 HEG1 CCL8 PSMB9 SLC30A4-AS1 GNG7 CEACAM6 NR4A2 ENOX1 SPEF2 LBH CCNG2 STC2 TSC22D2 HRH1 IFI35 GPR157 HAPLN3 N4BP3 GCH1 CHDH SLC6A9 TCF4 RCAN1 SOD2 TRABD2A MAN1A1 CH25H HERC6 ABTB2 HERPUD1 KCNA3 RAB27B LPXN RHEX PLEKHA6 KCNG3 PRAM1 PDGFRL CYSLTR2 CXCL11 SELL SAMD9L CXCL2 IKZF3 CLMB SAT1 BCL3 EGR2 PLEKHG1 SLC1A2 IL10RA ADAMTS8 PLCL1 BHLHE40 SLC16A9 PML RNF175 IL3RA PHF11 CISH CREB5 CLEC12A PDE4B LGALS9 CCRL2 MALT1 SAMD9 S100A8 GCHFR CCL20 BMP2 EXOC3L1 CAV1 SLA HMOX1 LILRB2 NT5E CXCR3 TNC TNFAIP6 PDE4A MCC CTNNA1 NBL1 LDHD GPR132 PADI2 COL6A2 PDCD1LG2 TOR1B CCN2 IRAK2 SGPL1 EFNA5 OPN3 FOXO1 MAFF DUSP4 SLC5A3 MAF ID1 KDM6B MSR1 CALD1 ARHGAP10 LRRN1 COL12A1 SKIL COL6A1 SPINT2 OSGIN1 F3 E2F5 CFAP119 FN1 S100A4 NPR3 OAS1 PRL RND3 CASP7 TIPE3 ARL4C SEMA6A RHBDL3 RGMA GUCY1A2 FGL2 FAM20A MMP1 ISG20 CXCL16 ELOVL7 NFKBIE PTPN14 BIRC3 POPDC3 HGF LHFPL2 PRR5L IDO1 CHST2 BATF3 CD86 ACKR3 GGTA1 SIM1 LTBP1 SLC26A11 MARCKS SLIT2 FERMT1 ST3GAL5 GALNT18 TUBA3C TRIM25 SLC25A35 SPATC1 SPATS2L SAMD4A SLC46A3 LPAR3 HOMER2 RGS18 POLR3G SPTLC3 ICAM1 NDNF MS4A3 PLA2G7 DNASE1L2 TTYH2 ITGA6 TGM5 CCL3 NCKAP5L XCL1 SMOX LYN CFH LGALS12 SIPA1L1 RCAN3 ALPP PLAGL1 RAB37 TMEM71 ENPP2 ABTB1 CRLF2 CD44 CCL3L3 GATA6 NRP2 SNAI3 TRAF5 RCAN2 AJAP1 CSRNP1 TNFSF10 THBS1 PPP1R3C YRDC SLC41A2 SLC9A7 HIVEP1 YPEL2 LGALS3BP TUBB2A TRIB1 SLC16A10 SLC40A1 SERPING1 CIMAP1B QRFPR ANGPTL4 ABCA6 SULT1B1 STAT4 PSD KLF2 PSRC1 PPM1K RBM19 MX1 IFI6 RNASE3 A4GALT HIC1 HESX1 CNKSR3 HIP1R ETV7 CD83 STAP1 REL GASK1B LIPG S1PR5 CLEC7A MYOF GMPR STX17 TRIM22 IL1RN PKD2 AXL IFIT1 PWP2 RAB3C GDF15 CTSC SVEP1 STAT2 EXT1 ACKR2 APOBEC3A ZCCHC2 NTN1 KLF6 TUBB4A TAP1 HERC5 APOBEC3F SLC1A3 EGR4 SUCNR1 CMTR1 SLC39A8 MYO1B FRAT1 SUSD3 SLAMF7 TTC9 CD69 GABARAPL1 SETBP1 IRF9 GBP7 GPR161 CEACAM1 ATP2B4 ATP8B1 CCR4 HAVCR2 PAPSS2 IGFBP5 FLVCR2 EIF2AK2 IL1A DDIT4L TGIF1 RSPO3 VSIG10L TRIM31 CXCL1 VCAM1 TMEM273 CCDC85A TRANK1 NKAIN1 GPR146 RPS6KA2 ADGRE2 COL4A2 IFI16 DHX58 FBXO6 ALPK2 GAL RUNX2 DNASE1L3 HIVEP2 ATP1B1 ACSL1 MARCKSL1 SOCS2 GBP2 GSDMC RNF213 RALGPS2 OTUD1 INKA1 ABHD6 ALPG TRAF1 METRNL CASK TRMT61A NFKB1 PIK3R5 CLCF1 TTC39B CCL4L2 SDS HECW2 IL1B RORB SNAP25 ACTA1 OAS3 LRFN5 KITLG HES4 RHBDF2 GADD45B EMP1 PARP14 RASGRF1 SLC39A14 CD40 FAM135B IER2 SHB FCGR3A ZNF366 JPH1 PDCD4 MAK SEMA7A KCNK5 TNFRSF9 NEURL1B FBXO36 CCL2 NFIL3 FGF2 BTG3 RAB17 IRF4 EPHA7 SIGLEC1 GPSM2 CCL24 NDRG2 ETS2 CCR7 CREB3L3 TGM2 TENM3 ADAR MAP3K14 CEBPE GLI1 ORAI3 ADRA1B SERPINB2 EPOR MYD88 INHBE SLITRK5 RTKN2
Column: ppat.1008528.s007.xlsx-TgVegvsMock-Gene_ID

Genes (11): CREB1 IRF5 HIF1A IRF3 RELA IRF7 NKX2-3 SMARCA4 STAT1 TRIM24 IRF1
Column: ppat.1008528.s011.xlsx-TGGT1vsMock-Upstream_Regulator
Caption: higher levels of these chemokines in supernatants from H. hammondi-infected cells (Fig 6C and **S5 Table**)  Signficant “upstream regulators” of downstream targets modulated by infection with T. gondii or H. hammondi compared to mock-treated THP-1 cells.(XLSX)  Click here for additional data file

Genes (8): STAT4 SMARCA4 STAT1 IRF7 IRF3 RELA IRF1 IRF5
Column: ppat.1008528.s011.xlsx-TGME49vsMock-Upstream_Regulator

Genes (10): IRF7 RELA TRIM24 IRF1 STAT1 IRF3 IRF5 NFKB1 NFKBIA FOXO1
Column: ppat.1008528.s011.xlsx-TGVEGvsMock-Upstream_Regulator

Genes (23): TRIM24 ARNT2 EGR1 SMARCA4 CTNNB1 SP1 XBP1 NFATC2 HMGB1 STAT1 SIM1 NFKB1 NUPR1 NKX2-3 TCF7L2 ATF4 IRF1 IRF3 IRF7 TP53 SMAD3 RELA IRF5
Column: ppat.1008528.s011.xlsx-HhEth1vsMock-Upstream_Regulator

Genes (23): GFI1 IRF3 XBP1 TP53 TRIM24 IRF5 STAT1 EGR1 SMAD3 SP1 NUPR1 IRF7 RELA SMARCA4 ATF4 SMARCB1 CDKN2A NFATC2 IRF1 EGR2 TBX2 NKX2-3 NFKB1
Column: ppat.1008528.s011.xlsx-HhAmervsMock-Upstream_Regulator

Genes (181): C1R TRIM25 CDKN1A IFI44L ARID5B MYD88 TRIM14 LY6E IFI35 IFI44 SECTM1 TRIM21 ST3GAL5 USP18 STAT2 TMT1B CD74 C1S LGALS3BP SERPING1 IL4R CASP7 NFKBIA SLAMF7 PTGS2 NFKB1 MTHFD2 MX2 CASP8 IRF1 PNPT1 PTPN2 IFIT3 ICAM1 NCOA3 TRIM26 PELI1 HERC6 SAMD9L XCL1 RIGI TNFAIP3 CCL5 HLA-DRB1 FPR1 EIF2AK2 ADAR BATF2 LCP2 RBCK1 PFKP PSMA3 PSME1 SLC25A28 PLSCR1 CMKLR1 CIITA HLA-B TXNIP NLRC5 TRAFD1 IRF5 PLA2G4A XAF1 TNFAIP6 CD38 DDX60 PML CMPK2 SAMHD1 ITGB7 RSAD2 IFITM2 PSMB10 CCL2 NAMPT BANK1 SP110 B2M PDE4B IDO1 IRF9 CD274 HLA-DMA GPR18 TOR1B BST2 HIF1A PARP14 FCGR1A UBE2L6 RTP4 JAK2 SRI SPPL2A PSMB8 NMI ISOC1 SOCS3 ST8SIA4 RIPK1 TNFAIP2 STAT4 IFIH1 HLA-A PSMB2 MT2A CD40 CFH PSME2 IFNAR2 NOD1 PARP12 VAMP8 TNFSF10 STAT1 IFIT1 RNF31 IL18BP PTPN6 PSMB9 LATS2 ARL4A PNP IL2RB ISG20 BPGM CASP1 IRF2 DHX58 IFI30 CD86 IL15RA IRF8 IFIT2 SOCS1 FAS STAT3 CASP4 OAS3 APOL6 OGFR PIM1 CASP3 TAP1 MVP IFITM3 ISG15 PTPN1 VAMP5 BTG1 CSF2RB EPSTI1 NUP93 GCH1 RNF213 FGL2 LYSMD2 IFI27 CXCL10 OASL RAPGEF6 ZNFX1 EIF4E3 CXCL11 GBP4 UPP1 SSPN WARS1 LAP3 RIPK2 TAPBP SOD2 MX1 TDRD7 IL15 OAS2 IRF7 IL10RA IRF4 VCAM1
Column: ppat.1008528.s009.xlsx-IFNg_Response-Genes
Caption: 280 canonical pathways significantly enriched in T. gondii and/or H. hammondi infections (p <0.01, **S3 Table**)  Log2 (FPKM) transcript count values across all THP-1 samples infected with different strains and species (or mock-infected) for genes belonging to either the IFNg Response or MYC Targets V1 gene sets from the Hallmarks GSEA database.(XLSX)  Click here for additional data file

Genes (196): MRPS18B ABCE1 NHP2 IMPDH2 PPM1G TRIM28 XPOT RPS2 MYC CCT7 USP1 RPS10 COX5A G3BP1 CCT4 RAD23B SMARCC1 PSMB3 FAM120A ERH MAD2L1 SNRPG PRPF31 UBA2 SRPK1 PWP1 VDAC1 MRPL23 RRP9 RPL34 PSMD3 PRPS2 PTGES3 LSM7 RNPS1 PABPC1 HSPD1 CSTF2 CLNS1A HDDC2 H2AZ1 EIF2S1 RPL22 ORC2 PPIA TOMM70 KPNB1 SRSF1 NPM1 C1QBP EIF4G2 SNRPA EIF3J SERBP1 GLO1 EIF4A1 YWHAQ VDAC3 CDK4 EXOSC7 CNBP HNRNPR ODC1 TFDP1 PCBP1 MCM5 HSP90AB1 KPNA2 MRPL9 POLE3 TXNL4A TUFM SRSF7 BUB3 NOP56 DEK CYC1 NOP16 GOT2 GNL3 XPO1 NOLC1 EIF3B LDHA AIMP2 PCNA IFRD1 PSMD7 RPLP0 STARD7 PA2G4 RANBP1 DDX21 SNRPA1 EPRS1 NCBP1 CDK2 RACK1 IARS1 CDC45 PHB1 PRDX4 CCT2 MCM6 NME1 CCT3 HDAC2 CUL1 PSMC4 XRCC6 TCP1 ILF2 COPS5 MCM4 PSMD14 KARS1 UBE2E1 DHX15 EIF3D SSBP1 PSMD8 ACP1 HNRNPC SSB CCNA2 SNRPD3 SNRPB2 TYMS U2AF1 HNRNPA3 YWHAE CANX HNRNPA2B1 RAN RPS6 PSMC6 AP3S1 PRDX3 SYNCRIP CBX3 NDUFAB1 NCBP2 RUVBL2 ETF1 HSPE1 MCM2 RPS5 RRM1 SF3A1 EIF2S2 SLC25A3 PSMA7 SNRPD2 RPL6 DDX18 FBL VBP1 NAP1L1 CAD SNRPD1 GSPT1 SRSF2 LSM2 PGK1 TRA2B CDC20 EIF4E RPS3 CCT5 PHB2 MCM7 RPL18 PSMA4 DUT HNRNPD RFC4 PSMA6 APEX1 RSL1D1 PSMD1 SF3B3 RPL14 EIF1AX PABPC4 SRM POLD2 SRSF3 UBE2L3 HPRT1 HNRNPU HDGF PSMB2 SET HNRNPA1 EEF1B2 EIF4H
Column: ppat.1008528.s009.xlsx-MYC_targets_v1-Genes

Paper: PMC7360062
